Gene lists read by software from the paper's tables and supplementary files (Rummagene). Names were converted to human gene symbols, whatever the organism studied; row order is not kept.

Genes (311): A2M, AAMDC, ABCB7, ACLY, ADGRG3, ADIPOQ, AGTRAP, AHR, AIMP2, AK4, ALKBH3, ANTXR2, APC, APLN, APOC3, AR, ARID1A, ATF3, ATF4, ATF6, ATG5, ATG7, ATP2A1, AURKA, AZGP1, BACH1, BCL2, BLACAT1, BMP4, BRCA1, BRD2, CA9, CACNA1C, CAMKK2, CAV1, CCL5, CCN3, CCN5, CCND1, CD24, CD3E, CD44, CDK5RAP3, CDKN1A, CDKN2A, CDKN2B, CEBPA, CEMIP, CENPN, CFTR, CHEK2, CIRBP, CKAP2L, CLDN2, CLDN7, CLOCK, CLPB, CNR1, COPS5, COXFA4, CST5, CTSB, CTSD, CUEDC2, CUL4B, CXCL12, CYB561A3, CYP4V2, DDX21, DDX3X, DDX5, DLX2, DOHH, DOT1L, DPH5, DPYSL2, DRAP1, E2F1, E2F4, EGF, EGFR, EGR2, EIF2AK2, EIF2AK4, ELAVL1, EPAS1, ERG, ESR2, ESRRA, ESRRG, EZH2, FANCD2, FBXW7, FDX2, FDXR, FGF7, FH, FICD, FLCN, FOXM1, FUS, G3BP2, GABARAP, GABARAPL1, GABARAPL2, GFAP, GFI1B, GLUL, GNA12, GSDMB, GSTO1, HAVCR1, HAX1, HCAR1, HDAC11, HDAC3, HDAC4, HELLS, HEMK2, HFE, HGF, HIF1A, HIF1AN, HMGA1, HNRNPA1, HOXA13, HSF1, HSP90B1, HSPA5, HYAL1, IDO1, IFT88, IKBKE, IKZF1, IL15, ILF3, INSL5, IRF2, ITGA6, ITPR2, KAT2B, KDM4B, KDM5B, KDM8, KHDRBS1, KIF3A, KIT, KLF11, KLF4, KRT19, LAMP2, LARP1, LASP1, LEP, LILRB1, LILRB2, LIMS1, LMNB1, LONP1, LRP6, MAP2K2, MAP2K5, MAP3K12, MAPK1, MAPK9, MASTL, MAX, MCC, MDGA2, MDM4, METTL3, MFN1, MIEF2, MMP12, MMP9, MRTFA, MTOR, MUC1, MXI1, MYC, MYCBP, MYCN, MYO1B, NAALADL2, NEK2, NFE2L2, NME1, NOX4, NPC1, NQO1, NR1D1, NRF1, NSD2, NUCLEOLIN, NUP107, NUP133, OGA, OGT, OVOL2, PALMD, PARG, PAX5, PAX6, PDK1, PFDN2, PFDN5, PFDN6, PGR, PHIP, PIWIL1, PKM, PLA2R1, PLAUR, PLSCR1, PNN, PPARGC1A, PPP1R1B, PRKCD, PRKCI, PRR11, PSMD10, PSME3, PTBP1, PTGES, PTGS2, PTP4A3, PTPN6, PTPRR, PUM3, PYCR1, RAB1B, RAB7B, RAC2, RAPGEF1, RARB, RBBP5, RBM5, RICTOR, RILP, RNASEH2B, RYR1, S100A2, SAFB, SAFB2, SALL4, SATB1, SEMA3A, SENP2, SF3B1, SFPQ, SHBG, SIRT7, SIX2, SKP2, SLC12A6, SLC2A3, SLC6A4, SNRK, SOX2, SP1, SP2, SP3, SP4, SPOP, SRC, SREBF1, SREBF2, SRF, ST6GALNAC1, STAT2, STOX1, STX18, SUZ12, SYVN1, TCF4, TFE3, TFEB, TGFBR2, THBS2, THEM6, TIA1, TIGAR, TNFRSF1B, TNFRSF9, TP53, TP53RK, TRAP1, TREX1, TRIB3, TRIM2, TXNIP, UBA1, UBA5, UFC1, UFL1, UPF1, UQCC3, USF1, USP7, VBP1, WNT11, WT1, XBP1, YAP1, YARS2, ZBED1, ZBED6, ZBTB7A, ZC3HAV1, ZNF148, ZYX
Column: 41598_2024_84493_MOESM24_ESM.xlsx-Upstream_analysis-Upstream_Regulator

Genes (1641): AARS1, AARS2, AATF, ABCC1, ABCD3, ABCE1, ABCF1, ACAA2, ACACA, ACADVL, ACAP2, ACAT1, ACAT2, ACIN1, ACLY, ACO1, ACO2, ACOT1, ACOT7, ACSL1, ACSL3, ACSL4, ACTC1, ACTG1, ACTN1, ACTN4, ACTR1A, ACTR2, ACTR3, ADA, ADAR, ADGRE5, ADH5, ADSL, ADSS2, AFG2B, AFG3L2, AGL, AGO2, AGPS, AGRN, AHCY, AHNAK, AHSA1, AIFM1, AIMP1, AIMP2, AK1, AK2, AK3, AK4, AK6, AKAP1, AKAP12, AKAP13, AKAP8, AKR1A1, AKR1B1, ALB, ALDH18A1, ALDH1B1, ALDH2, ALDH3A2, ALDH9A1, ALDOA, ALDOC, ALKBH5, ALYREF, ANK2, ANK3, ANKRD17, ANP32A, ANP32B, ANP32E, ANXA1, ANXA11, ANXA2, ANXA4, ANXA5, ANXA6, ANXA7, AP1B1, AP1G1, AP2A1, AP2A2, AP2M1, AP3D1, AP3S1, APEH, APEX1, API5, APMAP, APRT, AQR, ARCN1, ARF1, ARF4, ARFGEF2, ARHGAP17, ARHGDIA, ARHGEF1, ARHGEF17, ARHGEF2, ARL3, ARL6IP5, ARL8B, ARMC9, ARPC1B, ARPC3, ARPC4, ARPC5, ASCC3, ASMTL, ASNS, ATG2A, ATG3, ATG9A, ATIC, ATL2, ATL3, ATP1A1, ATP1B1, ATP1B3, ATP2A2, ATP5F1A, ATP5F1B, ATP5F1C, ATP5F1D, ATP5IF1, ATP5MG, ATP5PD, ATP5PO, ATP6V1A, ATP6V1B2, ATP6V1C1, ATP6V1E1, ATP6V1H, ATR, ATXN10, ATXN2L, B2M, BAG2, BAG3, BAG6, BASP1, BCAP31, BCCIP, BCKDK, BCL2L1, BCLAF1, BCS1L, BID, BIRC6, BLMH, BLVRA, BLVRB, BMS1, BOP1, BPNT1, BRD4, BRIX1, BSG, BTF3, BUB3, BYSL, BZW1, BZW2, C11orf58, C1QBP, C3, CAB39, CACYBP, CAD, CALD1, CALR, CAMK2D, CAND1, CANX, CAP1, CAPN1, CAPN2, CAPNS1, CAPRIN1, CAPZA1, CAPZA2, CAPZB, CARM1, CARS1, CARS2, CAST, CAT, CAV1, CBR1, CBX3, CCAR1, CCAR2, CCDC124, CCDC33, CCT2, CCT3, CCT4, CCT5, CCT6A, CCT7, CCT8, CD276, CD44, CD47, CDC37, CDC42, CDC5L, CDC73, CDIPT, CDK1, CDK11B, CDK12, CDK4, CDKN2A, CDV3, CEBPZ, CENPE, CEP170, CFL1, CFL2, CHD1, CHD2, CHD3, CHD4, CHMP1B, CHMP4B, CHORDC1, CHTOP, CIAPIN1, CISD2, CKAP4, CKAP5, CKB, CLASP1, CLASP2, CLIC1, CLIC4, CLINT1, CLIP1, CLNS1A, CLPP, CLPTM1, CLTA, CLTC, CLUH, CMPK1, CMYA5, CNBP, CNDP2, CNN3, CNOT1, CNOT12, CNP, CNPY2, CNTNAP1, COL4A2, COLGALT1, COPA, COPB1, COPB2, COPG1, COPG2, COPS2, COPS3, COPS4, COPS5, COPS6, COPS7A, COPS8, COPZ1, CORO1C, COTL1, COX5A, COXFA4L2, CPNE1, CPNE3, CPSF2, CPSF3, CPSF6, CPSF7, CRABP2, CREBBP, CRK, CRNKL1, CRTAP, CRYAB, CRYZ, CS, CSDE1, CSE1L, CSK, CSNK2A1, CSNK2A2, CSNK2B, CSTB, CSTF3, CTH, CTNNA1, CTNNB1, CTNNBL1, CTNND1, CTPS1, CTSD, CTTN, CUL1, CUL2, CUL3, CUL4B, CWC15, CWC22, CYB5B, CYB5R3, CYCS, CYFIP1, CYP51A1, DAD1, DARS1, DARS2, DAZAP1, DBI, DBN1, DCPH1, DCPS, DCTN2, DCTPP1, DCUN1D5, DCXR, DDAH1, DDB1, DDI2, DDOST, DDRGK1, DDX1, DDX10, DDX17, DDX18, DDX19A, DDX20, DDX21, DDX23, DDX24, DDX27, DDX39A, DDX39B, DDX3X, DDX3Y, DDX42, DDX46, DDX47, DDX5, DDX54, DDX56, DDX6, DECR1, DHCR7, DHRS4, DHX15, DHX16, DHX29, DHX30, DHX36, DHX38, DHX9, DICER1, DIDO1, DIMT1, DKC1, DLAT, DLD, DLST, DMD, DNAJA1, DNAJA2, DNAJA4, DNAJB11, DNAJC13, DNAJC2, DNAJC7, DNAJC8, DNM1L, DNM2, DNMBP, DNMT1, DNPEP, DNTTIP2, DOCK7, DPH2, DPP3, DPYSL2, DPYSL3, DRAP1, DRG1, DST, DUSP3, DUT, DYNC1H1, DYNC1I2, DYNC1LI1, DYNC1LI2, EBNA1BP2, ECH1, ECHDC1, ECI1, ECPAS, EDC4, EEA1, EEF1A1, EEF1B2, EEF1D, EEF1E1, EEF1G, EEF2, EFCAB5, EFHD2, EFL1, EFTUD2, EHD1, EHD4, EIF2A, EIF2AK2, EIF2AK4, EIF2B3, EIF2B4, EIF2B5, EIF2S1, EIF2S2, EIF2S3, EIF3A, EIF3B, EIF3C, EIF3D, EIF3E, EIF3F, EIF3G, EIF3H, EIF3I, EIF3J, EIF3K, EIF3L, EIF3M, EIF4A1, EIF4A2, EIF4A3, EIF4B, EIF4E, EIF4G1, EIF4G2, EIF4G3, EIF4H, EIF5, EIF5A, EIF5B, EIF6, ELAC2, ELAVL1, EMC1, EMD, EMG1, ENAH, ENO1, ENO2, EPB41L2, EPB41L3, EPHX1, EPPK1, EPRS1, EPS15L1, ERH, ERO1A, ERP29, ERP44, ESD, ESF1, ESYT1, ETF1, ETFA, ETFB, EWSR1, EXOSC10, EXOSC4, EZR, FABP5, FAF1, FAH, FAM120A, FAM50A, FARSA, FARSB, FASN, FAT2, FBL, FBN1, FDPS, FEN1, FH, FKBP10, FKBP1A, FKBP3, FKBP4, FLAD1, FLII, FLNA, FLNB, FLNC, FMR1, FOCAD, FTL, FTO, FTSJ3, FUBP1, FUBP3, FXR1, G3BP1, G3BP2, G6PD, GANAB, GAPDH, GAPVD1, GAR1, GARS1, GART, GBE1, GBP1, GBP2, GDI1, GDI2, GEMIN4, GET3, GFM1, GFPT1, GFUS, GIGYF2, GLMN, GLO1, GLRX3, GLS, GLUD1, GMPS, GNAS, GNB4, GNG12, GNL2, GNL3, GNPDA1, GOLGA3, GOLGB1, GOLT1B, GORASP2, GOT1, GOT2, GPD2, GPHN, GPI, GPKOW, GPS1, GRB2, GRHPR, GRPEL1, GRSF1, GRWD1, GSPT1, GSR, GSS, GSTO1, GSTP1, GTF2B, GTF2E2, GTF2I, GTF3C4, GTPBP4, GYS1, H1-10, H1-3, H1-4, H1-5, H2BC15, HACD3, HADH, HADHA, HADHB, HARS1, HAT1, HCCS, HDAC2, HDDC2, HDGF, HDGFL2, HDHD5, HDLBP, HEATR1, HEATR3, HEATR5A, HELZ2, HERC1, HEXA, HGH1, HGS, HIBADH, HINT1, HK1, HK2, HLA-A, HM13, HMBS, HMGB1, HNRNPA0, HNRNPA1, HNRNPA2B1, HNRNPA3, HNRNPAB, HNRNPC, HNRNPD, HNRNPDL, HNRNPF, HNRNPH1, HNRNPH2, HNRNPH3, HNRNPK, HNRNPL, HNRNPM, HNRNPR, HNRNPU, HNRNPUL1, HNRNPUL2, HPDL, HPRT1, HSD17B10, HSD17B12, HSD17B4, HSDL2, HSP90AA1, HSP90AB1, HSPA14, HSPA2, HSPA4, HSPA5, HSPA8, HSPA9, HSPB1, HSPD1, HSPE1, HSPH1, HTRA2, HTT, HUWE1, HYDIN, HYOU1, HYPK, IARS1, IARS2, IDE, IDH1, IDH2, IDH3A, IDH3B, IGF2BP2, IGF2BP3, IGF2R, IK, IKBIP, ILF2, ILF3, ILKAP, IMPDH1, IMPDH2, INF2, INTS3, INTS9, IPO4, IPO5, IPO7, IPO9, IQGAP1, IQGAP2, ISG15, ISOC1, ITGA1, ITGA2, ITGB1, ITPA, ITPR1, ITPR2, JPT1, JPT2, JUP, KARS1, KCMF1, KHDRBS1, KHSRP, KIAA1549, KIDINS220, KIF2C, KIF5B, KPNA1, KPNA2, KPNA3, KPNA4, KPNA6, KPNB1, KRR1, KRT1, KRT10, KRT2, KRT9, KTI12, KTN1, LACTB2, LAMB1, LAMC1, LAMP1, LAMP2, LARP1, LARP4, LARP4B, LARS1, LARS2, LASP1, LDHA, LDHB, LETM1, LGALS1, LGALS3, LGALS3BP, LIMA1, LMAN1, LONP1, LONP2, LPCAT1, LRBA, LRPPRC, LRRC40, LRRC47, LRRC59, LRRFIP1, LSG1, LSM1, LSM12, LSM3, LSM8, LTA4H, LTN1, LUC7L, LUC7L2, LUC7L3, LYAR, LYPLA2, MACF1, MAGED2, MAGOH, MAK16, MAP1B, MAP2K1, MAP2K2, MAP4, MAP4K4, MAPK1, MAPRE1, MARCKS, MARCKSL1, MARS1, MAT2A, MAT2B, MATR3, MCAM, MCM2, MCM3, MCM4, MCM5, MCM6, MCM7, MDH1, MDH2, MDN1, ME1, ME2, MED24, MEMO1, MIA3, MICAL2, MIF, MLEC, MMS19, MOCS1, MOGS, MON2, MPHOSPH10, MPST, MRE11, MRI1, MRPL12, MRPS15, MRPS2, MRPS34, MRPS35, MRTO4, MSH2, MSH6, MSN, MTAP, MTDH, MTHFD1, MTHFD1L, MTOR, MTPN, MTREX, MVP, MYBBP1A, MYCBP2, MYDGF, MYG1, MYH10, MYH14, MYH9, MYL12A, MYL6, MYO1C, MYO5A, MYO9B, MYOF, MYT1L, NAA10, NAA15, NAA25, NACA, NADK2, NAE1, NAMPT, NANS, NAP1L1, NAP1L4, NAPA, NARS1, NASP, NAT10, NAXE, NBAS, NCAPD2, NCBP1, NCLN, NCSTN, NDUFS1, NEDD8, NEFM, NHERF1, NIBAN1, NIBAN2, NIFK, NIP7, NKRF, NLE1, NLN, NME1, NME2, NME8, NMT1, NNMT, NOB1, NOC2L, NOC3L, NOC4L, NOL10, NOL6, NOLC1, NOM1, NONO, NOP10, NOP14, NOP2, NOP56, NOP58, NOP9, NOSIP, NPAT, NPC1, NPEPPS, NPM1, NRDC, NSDHL, NSF, NSFL1C, NSUN2, NT5C2, NTMT1, NUBP2, NUCKS1, NUCLEOLIN, NUDC, NUDT19, NUDT21, NUDT5, NUMA1, NUP153, NUP155, NUP160, NUP188, NUP205, NUP214, NUP93, OGA, OGDH, OGFOD1, OGFR, OLA1, OSBP, OSBPL8, OSBPL9, OSGEP, OSTF1, OTUB1, OXCT1, OXSR1, P3H1, P4HA1, P4HB, PA2G4, PABPC1, PABPC4, PABPN1, PAFAH1B2, PAFAH1B3, PAICS, PAK2, PAPSS1, PARK7, PARP1, PATL1, PBDC1, PCBP1, PCBP2, PCK2, PCM1, PCNA, PCNP, PCYT1A, PDAP1, PDCD10, PDCD11, PDCD5, PDCD6IP, PDE12, PDHA1, PDHB, PDHX, PDIA3, PDIA4, PDIA6, PDLIM5, PDLIM7, PDS5A, PDXK, PEBP1, PEF1, PELP1, PEPD, PES1, PFAS, PFDN1, PFDN2, PFDN5, PFKL, PFKM, PFKP, PFN1, PFN2, PGAM1, PGAM5, PGD, PGK1, PGK2, PGLS, PGM1, PGM2, PGM2L1, PGRMC1, PGRMC2, PHB2, PHGDH, PI4KA, PICALM, PIK3C2A, PITRM1, PKM, PLA2G4A, PLCG1, PLEC, PLIN3, PLOD1, PLOD2, PLS1, PLS3, PML, PMPCA, PMPCB, PNN, PNO1, PNP, PNPLA6, PNPT1, POLD1, POLR1A, POLR2A, POLR2B, POLR2E, POP1, POR, PPA1, PPAN, PPAT, PPIA, PPIB, PPID, PPIF, PPM1G, PPME1, PPP1CA, PPP1CB, PPP1R12A, PPP1R7, PPP2CA, PPP2R1A, PPP2R2A, PPP3CA, PPP4R1, PPP4R3A, PPP5C, PQBP1, PRDX1, PRDX2, PRDX3, PRDX4, PRDX6, PREP, PRKAG1, PRKAR1A, PRKAR2A, PRKCSH, PRKDC, PRMT1, PRMT5, PROCR, PRPF19, PRPF3, PRPF31, PRPF38B, PRPF4, PRPF40A, PRPF6, PRPF8, PRPS1, PRPSAP2, PRRC2A, PRRC2C, PSAT1, PSMA1, PSMA2, PSMA3, PSMA4, PSMA5, PSMA6, PSMA7, PSMB1, PSMB2, PSMB4, PSMB5, PSMB6, PSMB7, PSMC1, PSMC2, PSMC3, PSMC4, PSMC5, PSMD1, PSMD11, PSMD12, PSMD13, PSMD14, PSMD2, PSMD3, PSMD4, PSMD5, PSMD6, PSMD7, PSMD8, PSME1, PSME3, PSME4, PSMG1, PSPC1, PSPH, PTBP1, PTBP2, PTCD3, PTGES3, PTMS, PTPN1, PTPN11, PTPN13, PTPN23, PTRH2, PUF60, PUM3, PUS1, PUS7, PYGB, PYGL, QARS1, QNG1, QTRT1, RAB10, RAB11A, RAB14, RAB1A, RAB1B, RAB21, RAB2A, RAB3GAP2, RAB5C, RAB6A, RAB7A, RACK1, RAD23B, RAE1, RAN, RANBP1, RANBP2, RANGAP1, RAP1B, RAP1GDS1, RARS1, RAVER1, RBBP6, RBBP7, RBM10, RBM12, RBM12B, RBM14, RBM17, RBM19, RBM25, RBM26, RBM28, RBM39, RBM4, RBM42, RBM8A, RBMX, RCC2, RCN1, RCN2, RDH11, RDH13, RDX, REEP5, REEP6, REXO2, RHOA, RIC8A, RIDA, RIOX1, RNF123, RNF213, RNH1, RNPEP, RNPS1, RO60, ROCK2, RPAP1, RPAP3, RPF2, RPL10, RPL10A, RPL12, RPL13, RPL13A, RPL14, RPL15, RPL17, RPL18, RPL18A, RPL19, RPL21, RPL23, RPL23A, RPL24, RPL26, RPL27, RPL27A, RPL28, RPL3, RPL30, RPL31, RPL32, RPL34, RPL35, RPL35A, RPL36, RPL36A, RPL36AL, RPL37, RPL37A, RPL38, RPL4, RPL5, RPL6, RPL7, RPL7A, RPL8, RPL9, RPLP0, RPLP1, RPLP2, RPN1, RPN2, RPRD1B, RPRD2, RPS10, RPS11, RPS12, RPS13, RPS14, RPS15, RPS15A, RPS16, RPS17, RPS18, RPS19, RPS2, RPS20, RPS21, RPS23, RPS24, RPS25, RPS26, RPS27, RPS27A, RPS28, RPS3, RPS3A, RPS4X, RPS4Y1, RPS5, RPS6, RPS6KA3, RPS7, RPS8, RPS9, RPSA, RPUSD2, RRBP1, RRP1, RRP12, RRP1B, RRP9, RRS1, RSL1D1, RSU1, RTCA, RTCB, RTN4, RTRAF, RUVBL1, RUVBL2, S100A11, S100A6, SAAL1, SAE1, SAFB, SAFB2, SAMHD1, SAR1A, SARNP, SARS1, SARS2, SART3, SBDS, SBNO1, SCAF1, SCAF4, SCAF8, SCAMP3, SCARB1, SCCPDH, SCFD1, SCLY, SCO1, SCP2, SCRIB, SCYL1, SDAD1, SDHA, SEC11A, SEC16A, SEC22B, SEC23A, SEC23IP, SEC24A, SEC24B, SEC24C, SEC31A, SEC61A1, SEC63, SENP3, SEPTIN7, SERBP1, SERPINH1, SET, SF1, SF3A1, SF3A2, SF3A3, SF3B1, SF3B2, SF3B3, SFPQ, SFXN1, SGTA, SH3GL1, SH3GLB1, SHMT2, SHROOM3, SKIC3, SLC1A3, SLC1A5, SLC25A3, SLC25A5, SLC25A6, SLC2A1, SLC3A2, SLC4A1AP, SLC4A7, SLC7A5, SLIRP, SLK, SLTM, SMARCA4, SMARCC1, SMC2, SMC4, SMCHD1, SMG1, SMNDC1, SMS, SND1, SNRNP200, SNRNP70, SNRPA, SNRPA1, SNRPB, SNRPB2, SNRPD1, SNRPD2, SNRPD3, SNRPE, SNRPF, SNRPG, SNTB2, SNW1, SNX2, SNX4, SNX6, SOD1, SOD2, SON, SPAG9, SPCS3, SPR, SPTAN1, SPTB, SPTBN1, SPTBN2, SRI, SRM, SRP14, SRP68, SRP72, SRP9, SRPK1, SRPRA, SRPRB, SRRM1, SRRM2, SRRT, SRSF1, SRSF10, SRSF11, SRSF2, SRSF3, SRSF5, SRSF6, SRSF7, SRSF9, SSB, SSBP1, SSR4, SSRP1, ST13, STAT1, STAT3, STAU1, STIP1, STK26, STMN1, STOM, STOML2, STRAP, STT3A, SUB1, SUCLA2, SUCLG1, SUCLG2, SUGT1, SUMO1, SUMO2, SUPT16H, SUPT5H, SUPT6H, SURF4, SYDE2, SYNCRIP, SYNM, TAF15, TAGLN2, TALDO1, TARDBP, TARS1, TAT, TBC1D4, TBCA, TBCB, TBCD, TBCE, TBL3, TCEA1, TCERG1, TCOF1, TCP1, TECR, TELO2, TEX10, TFG, TFRC, TGM4, THADA, THOC2, THRAP3, THUMPD1, TIAL1, TIMCC, TIMM44, TIMM50, TIPRL, TJP1, TKT, TLN1, TLN2, TMCO1, TMED10, TMED2, TMED9, TMEM109, TMEM33, TMEM43, TMOD3, TMTC3, TMX1, TMX2, TMX3, TNPO1, TNPO3, TOMM34, TOMM70, TOP2B, TOR1AIP1, TP53BP1, TP53RK, TPD52L2, TPI1, TPM1, TPM2, TPM3, TPM4, TPP2, TPR, TPT1, TRA2B, TRAP1, TRAPPC3, TRIM25, TRIM28, TRIM33, TRIO, TRIP10, TRIP12, TRIP13, TRIP6, TRMT1, TRMT10C, TRMT1L, TRMT6, TRNT1, TSFM, TSKS, TSLIG3A, TSLIG3B, TSN, TSNAX, TSR1, TTC27, TTC4, TTI1, TTLL12, TTN, TUBA1A, TUBA1B, TUBA4A, TUBB, TUBB2A, TUBB3, TUBB4A, TUBB4B, TUBB6, TUFM, TXN, TXNDC12, TXNDC17, TXNDC5, TXNL1, TXNRD1, TYMP, U2AF2, U2SURP, UAP1, UBA1, UBA2, UBA5, UBA6, UBAP2L, UBE2L3, UBE2M, UBE2N, UBE2O, UBE2V1, UBE2V2, UBE4A, UBL4A, UBQLN1, UBQLN2, UBR1, UBR4, UBR5, UBXN1, UCHL1, UCHL3, UGDH, UGGT1, UGP2, UMPS, UNC45A, UPF1, UPF2, UPF3B, UQCRC1, UQCRC2, UROD, USH2A, USO1, USP10, USP14, USP15, USP24, USP49, USP5, USP7, USP9X, UTP18, UTP20, UTP25, VAC14, VAPA, VAPB, VARS1, VASP, VAT1, VBP1, VCL, VCP, VDAC1, VDAC2, VIM, VIRMA, VPS13C, VPS13D, VPS35, VPS4A, WARS1, WBP11, WDR1, WDR12, WDR18, WDR3, WDR36, WDR43, WDR77, WNK1, XPNPEP1, XPO1, XPO5, XPO7, XPOT, XRCC5, XRCC6, XRN2, YARS1, YARS2, YBX1, YBX3, YLPM1, YTHDC1, YTHDF2, YWHAB, YWHAE, YWHAG, YWHAH, YWHAQ, YWHAZ, ZC3H11A, ZC3H13, ZC3H15, ZC3H4, ZC3HAV1, ZFR, ZMPSTE24, ZNF326, ZNF622, ZNF638, ZPR1, ZYX
Column: 41598_2024_84493_MOESM24_ESM.xlsx-Molecules-Symbol

Genes (290): AAMDC, ABCB7, ACO1, ADGRG3, AGO2, AGTRAP, AIMP2, AK4, ALB, ANTXR2, APC, APLN, APOC3, APP, AR, ARID1A, ATF1, ATF3, ATF4, ATF6, ATM, ATP2A1, ATR, AZGP1, BACH1, BCL2, BLACAT1, BRCA1, BRD2, CA9, CACNA1C, CAMKK2, CCAR2, CCL5, CCND1, CD24, CD3E, CD44, CDK19, CDK5RAP3, CDKN1A, CDKN2A, CDKN2B, CEMIP, CENPN, CFTR, CHCHD5, CHEK2, CKAP2L, CLOCK, CLPB, CNR1, COPS5, COXFA4, CREB1, CREB3L1, CST5, CTSB, CTSD, CUEDC2, CUL4B, CXCL12, CYB561A3, CYP4V2, DDX21, DDX3X, DDX5, DIDO1, DLX2, DNMT3B, DOHH, DOT1L, DPYSL2, DRAP1, DSG2, E2F1, E2F4, E2F6, EGF, EGFR, EGR2, ELAVL1, ERBB2, ERG, ESR2, ESRRA, ESRRG, FANCD2, FBXW7, FDX2, FDXR, FGF7, FICD, FLCN, FOXM1, FUS, G3BP2, GFAP, GFI1B, GLUL, GNA12, HAVCR1, HAX1, HCAR1, HDAC3, HELLS, HEMK2, HFE, HGF, HIF1A, HNRNPA1, HOXA13, HSF1, HSP90B1, HSPA5, IDO1, IFT88, IGF1R, IKBKE, IL13, IL15, IL1B, ILF3, INSL5, IRF2, KAT2B, KDM4B, KDM5B, KDM8, KHDRBS1, KIF3A, KIT, KLF11, KLF4, KLF6, KMT2D, LAMP2, LARP1, LASP1, LEP, LIF, LILRB2, LMNB1, LONP1, LRP6, MAP2K2, MAP2K5, MAP3K12, MAPK1, MAPK9, MASTL, MAX, MCC, MDM4, MET, METTL3, MFN1, MIEF2, MITF, MMP12, MMP9, MTOR, MXI1, MYC, MYCBP, MYCN, MYO1B, NAALADL2, NEK2, NFE2L2, NFYA, NME1, NOX4, NPPB, NQO1, NR1D1, NR3C1, NRF1, NSD2, NSUN6, NUBP1, NUBPL, NUCLEOLIN, NUP107, NUP133, OGA, OGT, OVOL2, PAF1, PALMD, PAX5, PAX6, PCM1, PDK1, PFDN2, PFDN5, PFDN6, PGR, PHIP, PKM, PLA2R1, PLAUR, PNN, PPARA, PPARGC1A, PPP1R1B, PRAME, PRKCI, PRMT1, PRR11, PSMD10, PSME3, PTBP1, PTGES, PTGS2, PTP4A3, PTPRR, PUM3, PYCR1, RAB1B, RAB7B, RABL6, RAC2, RAPGEF1, RARB, RBBP5, RBM5, RILP, RYR1, SAFB, SAFB2, SALL4, SATB1, SCAP, SENP2, SF3B1, SFPQ, SHBG, SIRT7, SIX1, SLC12A6, SLC2A3, SLC6A4, SNRK, SP1, SP2, SPOP, SPP1, SPZ1, SREBF1, SREBF2, SRF, STOX1, STX18, SUZ12, SYVN1, TCF4, TFE3, TFEB, TGFBR2, THBS2, THEM6, TIGAR, TNFRSF9, TOB1, TP53, TP53RK, TP73, TRAP1, TRIB3, TRIM2, TRIM37, TXNIP, UBA1, UBA5, UFC1, UQCC3, USF1, USP7, VBP1, WNT11, WT1, XBP1, YAP1, YARS2, ZBED1, ZBED6, ZBTB7A, ZNF143, ZNF148
Column: 41598_2024_84493_MOESM25_ESM.xlsx-Upstream_analysis-Upstream_Regulator

Genes (1704): AARS1, AARS2, AASDHPPT, ABCD3, ABCE1, ABCF1, ABCF2, ACAA2, ACACA, ACADM, ACADVL, ACAT1, ACAT2, ACIN1, ACLY, ACO1, ACO2, ACOT1, ACOT7, ACOT9, ACP1, ACSL1, ACSL3, ACSL4, ACTC1, ACTG1, ACTL6A, ACTL8, ACTN1, ACTN4, ACTR1A, ACTR2, ACTR3, ADAR, ADH5, ADK, ADRM1, ADSL, ADSS2, AFG3L2, AGL, AGRN, AHCY, AHCYL1, AHNAK, AHSA1, AIFM1, AIMP1, AIMP2, AIP, AK1, AK2, AK4, AKAP1, AKAP12, AKAP13, AKAP8, AKR1A1, AKR1B1, AKR7A2, ALB, ALDH18A1, ALDH1B1, ALDH1L2, ALDH3A2, ALDH7A1, ALDH9A1, ALDOA, ALDOC, ALG1, ALKBH5, ALYREF, AMPD2, ANAPC1, ANK2, ANKRD17, ANKRD24, ANP32A, ANP32B, ANP32E, ANXA1, ANXA11, ANXA2, ANXA4, ANXA5, ANXA6, ANXA7, AP1B1, AP1G1, AP1M1, AP2A1, AP2A2, AP2M1, AP3D1, AP3S1, APAF1, APEX1, API5, APMAP, APRT, AQR, ARCN1, ARF1, ARF4, ARFGEF2, ARG2, ARHGAP1, ARHGAP17, ARHGDIA, ARHGEF2, ARL2, ARL6IP5, ARL8B, ARMC6, ARPC2, ARPC3, ARPC4, ARRB1, ASCC3, ASMTL, ASNS, ATAD3A, ATAD3B, ATF7IP, ATG9A, ATIC, ATL2, ATL3, ATP13A1, ATP1A1, ATP1A3, ATP1B3, ATP2A2, ATP2B1, ATP5F1A, ATP5F1B, ATP5F1C, ATP5ME, ATP5MF-PTCD1, ATP5MG, ATP5PB, ATP5PD, ATP5PO, ATP6V1A, ATP6V1B2, ATP6V1C1, ATP6V1E1, ATR, ATXN10, ATXN2, ATXN2L, AUP1, BABAM2, BAG2, BAG3, BAG6, BASP1, BCAP31, BCAT1, BCCIP, BCL2L1, BCLAF1, BCS1L, BICD2, BLMH, BMS1, BOP1, BRAT1, BRD4, BRIX1, BSG, BTF3, BUB3, BYSL, BZW1, BZW2, C11orf58, C1QBP, CACYBP, CAD, CALD1, CALR, CALU, CAMK2D, CAND1, CANX, CAP1, CAPN2, CAPNS1, CAPRIN1, CAPZA1, CAPZA2, CAPZB, CARM1, CARS1, CAST, CAT, CBFB, CBR1, CBX1, CBX3, CCAR1, CCAR2, CCDC124, CCDC47, CCDC6, CCDC86, CCDC88A, CCT2, CCT3, CCT4, CCT5, CCT6A, CCT7, CCT8, CD44, CDC37, CDC42, CDC5L, CDC73, CDK1, CDK11B, CDK12, CDK4, CDK9, CDKN2A, CDV3, CEBPZ, CENPE, CEP170, CFL1, CFL2, CHD1, CHD3, CHD4, CHERP, CHMP7, CHORDC1, CIAPIN1, CIT, CKAP4, CKAP5, CKB, CLASP1, CLASP2, CLIC1, CLIC4, CLINT1, CLIP1, CLNS1A, CLPP, CLPTM1, CLPX, CLTA, CLTC, CLUH, CMPK1, CNBP, CNDP2, CNN2, CNN3, CNOT1, CNOT12, CNP, CNPY2, COL4A2, COLGALT1, COPA, COPB1, COPB2, COPE, COPG1, COPG2, COPS2, COPS3, COPS4, COPS6, COPZ1, CORO1C, COTL1, COX5A, CPD, CPNE1, CPNE3, CPSF2, CPSF3, CPSF6, CREBBP, CRTAP, CRYAB, CRYZ, CS, CSDE1, CSE1L, CSNK2A1, CSNK2B, CSTF2, CTBP1, CTBP2, CTH, CTNNA1, CTNNB1, CTNNBL1, CTNND1, CTPS1, CTR9, CTSD, CTTN, CUL1, CUL2, CUL3, CUL4B, CYB5B, CYB5R3, CYCS, CYFIP1, CYP2C9, CYP51A1, DAP3, DARS1, DARS2, DAZAP1, DBN1, DCAF1, DCTN1, DCTN2, DCUN1D5, DDB1, DDI2, DDOST, DDX1, DDX10, DDX17, DDX18, DDX19A, DDX20, DDX21, DDX23, DDX24, DDX27, DDX39A, DDX39B, DDX3X, DDX3Y, DDX42, DDX46, DDX47, DDX49, DDX5, DDX50, DDX54, DDX56, DDX6, DECR1, DHCR24, DHCR7, DHX15, DHX16, DHX30, DHX36, DHX37, DHX38, DHX8, DHX9, DIAPH1, DIDO1, DIMT1, DKC1, DLAT, DLD, DLST, DNAAF5, DNAJA1, DNAJA2, DNAJA3, DNAJB1, DNAJB11, DNAJC13, DNAJC2, DNAJC7, DNAJC8, DNM1L, DNM2, DNMT1, DNPEP, DOCK7, DPH2, DPP3, DPP9, DPYSL2, DPYSL3, DRG1, DST, DSTN, DUS3L, DUT, DYNC1H1, DYNC1LI2, EBNA1BP2, ECH1, ECHS1, ECI1, ECI2, ECPAS, EDC4, EEA1, EEF1A1, EEF1B2, EEF1D, EEF1E1, EEF1G, EEF2, EFHD2, EFTUD2, EHD1, EHD4, EIF1AX, EIF2A, EIF2AK2, EIF2B3, EIF2B4, EIF2B5, EIF2S1, EIF2S2, EIF2S3, EIF3A, EIF3B, EIF3C, EIF3D, EIF3E, EIF3F, EIF3G, EIF3H, EIF3I, EIF3J, EIF3K, EIF3L, EIF3M, EIF4A1, EIF4A2, EIF4A3, EIF4B, EIF4E, EIF4G1, EIF4G2, EIF4G3, EIF4H, EIF5, EIF5A, EIF5B, EIF6, ELAC2, ELAVL1, ELOA, ELOB, ELP3, EMC1, EMD, ENAH, ENG, ENO1, EPB41, EPB41L2, EPB41L3, EPHX1, EPPK1, EPRS1, EPS15L1, ERAL1, ERAP1, ERGIC3, ERO1A, ERP29, ERP44, ESYT1, ETF1, ETFA, ETFB, EVPL, EWSR1, EXOSC10, EXOSC9, EXPH5, EZR, FABP3, FABP5, FADS2, FAF1, FAH, FAM120A, FAM162A, FAM50A, FANCI, FARSA, FARSB, FASN, FASTKD4, FBL, FDFT1, FDPS, FEN1, FERMT2, FH, FKBP10, FKBP1A, FKBP4, FKBP5, FKBP8, FLII, FLNA, FLNB, FLNC, FMR1, FOCAD, FSCN1, FTH1, FTO, FTSJ3, FUBP1, FUBP3, FUS, FXR1, FYCO1, G3BP1, G3BP2, G6PD, GALK1, GANAB, GAPDH, GAPVD1, GAR1, GARS1, GART, GATB, GBA1, GBE1, GBF1, GBP2, GCDH, GDI2, GEMIN4, GEMIN5, GET3, GFM1, GFPT1, GIGYF2, GLMN, GLO1, GLRX3, GLS, GLUD1, GMFB, GMPS, GNAS, GNB4, GNL2, GNL3, GNPDA1, GNPNAT1, GOLGA3, GOLGA4, GOLGB1, GORASP2, GOT1, GOT2, GPD2, GPHN, GPI, GPS1, GPT2, GRB2, GRPEL1, GRSF1, GRWD1, GSPT1, GSR, GSS, GSTO1, GSTP1, GTF2B, GTF2E2, GTF2I, GTF3C1, GTF3C4, GTPBP4, GYG1, GYS1, H1-10, H1-3, H1-4, H1-5, H2BC15, HACD3, HADH, HADHA, HADHB, HARS1, HAT1, HCFC1, HDAC1, HDAC2, HDGF, HDHD5, HDLBP, HEATR1, HEATR3, HEBP1, HECTD1, HECTD3, HERC2, HGH1, HINT1, HK1, HK2, HLA-A, HLTF, HM13, HMGB1, HMGCS1, HNRNPA0, HNRNPA1, HNRNPA2B1, HNRNPA3, HNRNPAB, HNRNPC, HNRNPD, HNRNPDL, HNRNPF, HNRNPH1, HNRNPH2, HNRNPH3, HNRNPK, HNRNPL, HNRNPM, HNRNPR, HNRNPU, HNRNPUL1, HNRNPUL2, HP1BP3, HPDL, HPRT1, HSD17B10, HSD17B4, HSDL2, HSP90AA1, HSP90AB1, HSP90B1, HSPA14, HSPA2, HSPA4, HSPA5, HSPA8, HSPA9, HSPB1, HSPB6, HSPBP1, HSPD1, HSPE1, HSPH1, HTRA2, HTT, HUWE1, HYOU1, HYPK, IARS1, IARS2, IDE, IDH1, IDH2, IDH3A, IDH3B, IFRD2, IGF2BP2, IGF2BP3, IGF2R, IK, IKBIP, ILF2, ILF3, ILKAP, IMMT, IMP4, IMPDH1, IMPDH2, INF2, INTS3, INTS9, IPO4, IPO5, IPO7, IPO9, IQGAP1, IQGAP2, ISOC1, ISYNA1, ITGAV, ITGB1, ITPA, IVD, JPT1, JPT2, KARS1, KCMF1, KDM1A, KHDRBS1, KHSRP, KIDINS220, KIF1B, KIF21A, KIF2A, KIF5B, KPNA1, KPNA2, KPNA3, KPNA4, KPNA6, KPNB1, KRI1, KRT1, KRT10, KRT2, KRT9, KTI12, KTN1, L2HGDH, LAD1, LAMA4, LAMB1, LAMC1, LAMP1, LAMP2, LAP3, LARP1, LARP4, LARS1, LARS2, LAS1L, LASP1, LDHA, LDHB, LETM1, LGALS1, LGALS3, LGALS3BP, LIMA1, LMAN1, LMNB1, LONP1, LONP2, LPCAT1, LPIN1, LRBA, LRPPRC, LRRC40, LRRC47, LRRC59, LRRFIP1, LSG1, LSM12, LSS, LTA4H, LTN1, LUC7L, LUC7L2, LUC7L3, LYAR, M6PR, MACF1, MAGED2, MAP1A, MAP1B, MAP2K1, MAP2K2, MAP4, MAPK1, MAPRE1, MARCKS, MARCKSL1, MARS1, MAT2A, MAT2B, MATR3, MCAT, MCM2, MCM3, MCM4, MCM5, MCM6, MCM7, MCMBP, MDH1, MDH2, MDN1, ME1, ME2, MED12, MEMO1, MFN2, MIA3, MICAL2, MICAL3, MIF, MIX23, MKI67, MLEC, MMS19, MOGS, MPHOSPH10, MPI, MPST, MRM3, MRPL11, MRPL12, MRPL17, MRPL37, MRPL43, MRPL44, MRPL49, MRPS15, MRPS22, MRPS26, MRPS27, MRPS28, MRPS34, MRPS5, MRRF, MRTO4, MSH2, MSH6, MSN, MTA2, MTAP, MTCL2, MTDH, MTHFD1, MTHFD1L, MTHFD2, MTOR, MTPAP, MTPN, MTREX, MVD, MYBBP1A, MYCBP2, MYDGF, MYG1, MYH10, MYH9, MYL12A, MYL6, MYO1B, MYOF, MYT1L, NAA10, NAA15, NAA25, NACA, NADK2, NAE1, NAMPT, NANS, NAP1L1, NAP1L4, NAPA, NARS1, NARS2, NASP, NAT10, NAXE, NBAS, NCAPD2, NCAPD3, NCBP1, NCLN, NCOR1, NCOR2, NCSTN, NDUFAF2, NDUFS1, NDUFS3, NDUFV1, NDUFV2, NEDD8, NEFM, NELFA, NEMF, NES, NEURL4, NF1, NHERF1, NIBAN2, NIFK, NKRF, NLE1, NLN, NME1, NME2, NMT1, NOA1, NOB1, NOC2L, NOC3L, NOC4L, NOL10, NOL11, NOL6, NOLC1, NOM1, NONO, NOP2, NOP56, NOP58, NOP9, NOSIP, NPEPPS, NPM1, NPM3, NRDC, NSDHL, NSF, NSFL1C, NSUN2, NT5C2, NTMT1, NUCB1, NUCKS1, NUCLEOLIN, NUDC, NUDT19, NUDT21, NUDT5, NUMA1, NUP153, NUP155, NUP160, NUP188, NUP205, NUP214, NUP50, NUP93, NXF1, OAT, OGA, OGDH, OGFOD1, OGT, OLA1, OSBP, OTUB1, OXCT1, OXSR1, P3H1, P4HA1, P4HA2, P4HB, PA2G4, PABPC1, PABPC4, PABPN1, PACSIN2, PAFAH1B1, PAFAH1B2, PAFAH1B3, PAICS, PAK2, PALD1, PAPOLA, PAPSS1, PARK7, PARP1, PATL1, PCBD1, PCBP1, PCBP2, PCF11, PCK2, PCM1, PCNA, PCYOX1, PDAP1, PDCD10, PDCD11, PDCD4, PDCD5, PDCD6, PDCD6IP, PDE12, PDHA1, PDHB, PDHX, PDIA3, PDIA4, PDIA6, PDS5A, PDXK, PEBP1, PEF1, PELP1, PEPD, PES1, PFAS, PFDN1, PFDN2, PFDN4, PFDN5, PFDN6, PFKL, PFKM, PFKP, PFN1, PFN2, PGAM1, PGAM5, PGD, PGK1, PGK2, PGLS, PGM1, PGP, PGRMC1, PHAX, PHB2, PHF6, PHGDH, PI4KA, PICALM, PIH1D1, PIK3C2A, PIK3C3, PITRM1, PKM, PLA2G4A, PLAA, PLCG1, PLD3, PLEC, PLIN3, PLOD1, PLOD2, PLOD3, PLS3, PM20D2, PMPCA, PMPCB, PNN, PNP, PNPLA6, PNPT1, POLA1, POLD1, POLDIP2, POLR1A, POLR1B, POLR1G, POLR2A, POLR2B, POLRMT, POP1, POR, PPA1, PPAN, PPAT, PPIA, PPIB, PPID, PPIF, PPM1F, PPM1G, PPME1, PPP1CA, PPP1R10, PPP1R12A, PPP2CA, PPP2R1A, PPP2R2A, PPP2R5D, PPP3CA, PPP5C, PQBP1, PRDX1, PRDX2, PRDX3, PRDX4, PRDX6, PREP, PRIM2, PRKAR1A, PRKAR2A, PRKCSH, PRKDC, PRMT1, PRMT5, PRPF19, PRPF3, PRPF31, PRPF38B, PRPF40A, PRPF6, PRPF8, PRPS1, PRRC2A, PRRC2B, PRRC2C, PRXL2A, PSAT1, PSMA1, PSMA2, PSMA3, PSMA4, PSMA5, PSMA6, PSMA7, PSMB1, PSMB2, PSMB3, PSMB4, PSMB5, PSMB6, PSMB7, PSMC1, PSMC2, PSMC3, PSMC4, PSMC5, PSMD1, PSMD11, PSMD12, PSMD13, PSMD14, PSMD2, PSMD3, PSMD4, PSMD5, PSMD6, PSMD7, PSMD8, PSMD9, PSME1, PSME2, PSME3, PSME4, PSPC1, PSPH, PTBP1, PTBP2, PTCD3, PTDSS1, PTGES2, PTGES3, PTK7, PTMA, PTMS, PTPN1, PTPN23, PTRH2, PUF60, PUM1, PUM3, PURA, PUS1, PUS7, PWP1, PYGB, PYGL, QARS1, QPRT, QTRT1, QTRT2, RAB10, RAB11A, RAB14, RAB18, RAB1A, RAB1B, RAB2A, RAB35, RAB3GAP2, RAB5C, RAB6A, RAB7A, RAB8A, RABL6, RACK1, RAD23A, RAD23B, RAE1, RALY, RAN, RANBP1, RANBP2, RANBP3, RANGAP1, RAP1B, RAP1GDS1, RARS1, RAVER1, RBBP4, RBBP7, RBM10, RBM12, RBM12B, RBM14, RBM19, RBM22, RBM25, RBM28, RBM3, RBM39, RBM4, RBM42, RBM8A, RBMX, RCC2, RCN1, RCN2, RDH13, RDX, REXO2, RHOA, RIC8A, RIGI, RIOX1, RIOX2, RNF123, RNF20, RNF40, RNH1, RNMT, RNPS1, RO60, ROCK1, ROCK2, RPA1, RPAP3, RPL10, RPL10A, RPL12, RPL13, RPL13A, RPL14, RPL15, RPL17, RPL18, RPL18A, RPL19, RPL21, RPL23, RPL23A, RPL24, RPL26, RPL27, RPL27A, RPL28, RPL29, RPL3, RPL30, RPL31, RPL32, RPL34, RPL35, RPL35A, RPL36, RPL36A, RPL36AL, RPL37, RPL37A, RPL38, RPL4, RPL5, RPL6, RPL7, RPL7A, RPL8, RPL9, RPLP0, RPLP1, RPLP2, RPN1, RPN2, RPRD2, RPS10, RPS11, RPS12, RPS13, RPS14, RPS15, RPS15A, RPS16, RPS17, RPS18, RPS19, RPS2, RPS20, RPS21, RPS23, RPS24, RPS25, RPS26, RPS27, RPS27A, RPS28, RPS3, RPS3A, RPS4X, RPS4Y1, RPS5, RPS6, RPS7, RPS8, RPS9, RPSA, RRBP1, RRM1, RRM2, RRP1, RRP12, RRP1B, RRP9, RRS1, RSL1D1, RSU1, RTCB, RTN4, RUVBL1, RUVBL2, S100A11, SACM1L, SAE1, SAFB, SAFB2, SAR1A, SARS1, SARS2, SART1, SART3, SBDS, SBNO1, SCAF8, SCAMP3, SCARB1, SCARB2, SCCPDH, SCD, SCFD1, SCP2, SCRIB, SDAD1, SDHA, SEC16A, SEC23A, SEC23B, SEC23IP, SEC24A, SEC24B, SEC24C, SEC31A, SEC61B, SEC63, SELENBP1, SEPHS1, SEPTIN2, SERBP1, SERPINH1, SET, SF1, SF3A1, SF3A2, SF3A3, SF3B1, SF3B2, SF3B3, SF3B4, SFPQ, SFXN1, SGTA, SHMT2, SHROOM3, SKP1, SLC1A3, SLC1A5, SLC25A22, SLC25A3, SLC25A5, SLC25A6, SLC3A2, SLC4A7, SLC7A5, SLIRP, SLK, SLX9, SMARCA4, SMC1A, SMC2, SMC3, SMC4, SMCHD1, SMG1, SMS, SMU1, SND1, SNRNP200, SNRNP70, SNRPA, SNRPA1, SNRPB, SNRPB2, SNRPD1, SNRPD2, SNRPD3, SNRPE, SNRPF, SNRPG, SNW1, SNX1, SNX2, SNX27, SNX5, SOAT1, SOD1, SOD2, SON, SPAG5, SPAG9, SPR, SPTAN1, SPTBN1, SPTBN2, SPTBN4, SPTLC1, SRI, SRM, SRP14, SRP54, SRP68, SRP72, SRP9, SRPK1, SRPRA, SRRM1, SRRM2, SRRT, SRSF1, SRSF10, SRSF2, SRSF3, SRSF5, SRSF6, SRSF7, SRSF9, SSB, SSBP1, SSR3, SSR4, SSRP1, ST13, STAT1, STAU1, STIP1, STK26, STMN1, STOM, STOML2, STRAP, STT3A, STT3B, SUB1, SUCLA2, SUCLG2, SUGT1, SUMO2, SUPT16H, SUPT5H, SUPT6H, SUPV3L1, SURF4, SYMPK, SYNCRIP, SYNM, TAF15, TAGLN2, TALDO1, TARDBP, TARS1, TASOR, TBC1D15, TBCA, TBCE, TBL2, TBL3, TCEA1, TCERG1, TCOF1, TCP1, TELO2, TEX10, TFG, TFRC, THOC1, THOC2, THOC5, THOP1, THRAP3, TIAL1, TIMM13, TIMM23, TIMM44, TIMM50, TIPRL, TJP1, TKT, TLN1, TLN2, TM9SF4, TMCO1, TMED10, TMEM109, TMEM33, TMEM43, TMOD3, TMTC3, TMX1, TMX2, TMX3, TNPO1, TNPO2, TNPO3, TOE1, TOMM34, TOMM70, TOP2A, TOR1AIP1, TP53BP1, TPD52L2, TPI1, TPM4, TPP2, TPR, TPT1, TRA2A, TRA2B, TRAP1, TRIM25, TRIM28, TRIP10, TRIP11, TRIP12, TRIP13, TRIP6, TRMT1, TRMT10C, TRMT112, TRMT6, TRMT61A, TRNT1, TSFM, TSLIG3A, TSLIG3B, TSN, TSR1, TTC1, TTC27, TTI1, TTLL12, TTN, TUBA1A, TUBA1B, TUBA1C, TUBA4A, TUBB, TUBB2B, TUBB3, TUBB4A, TUBB4B, TUBB6, TUBG1, TUFM, TWF1, TWF2, TXLNA, TXN, TXNDC5, TXNL1, TXNRD1, U2AF2, U2SURP, UAP1, UBA1, UBA2, UBA3, UBAP2, UBAP2L, UBE2D3, UBE2K, UBE2L3, UBE2M, UBE2N, UBE2O, UBE2S, UBE2V1, UBE3A, UBE3C, UBE4A, UBQLN1, UBQLN2, UBR1, UBR4, UBR5, UBXN1, UCHL1, UCK2, UFC1, UGDH, UGGT1, UGP2, UMPS, UNC45A, UPF1, UQCRC1, UQCRC2, UQCRFS1, URB1, URB2, UROD, USO1, USP10, USP13, USP14, USP19, USP24, USP39, USP49, USP5, USP7, USP9X, UTP14A, UTP18, UTP20, UTP25, UTRN, VAPA, VAPB, VARS1, VAT1, VBP1, VCL, VCP, VDAC1, VDAC2, VIM, VIRMA, VPS13A, VPS13C, VPS26A, VPS29, VPS35, VPS4A, VWA8, WARS1, WASHC5, WBP11, WDR1, WDR12, WDR18, WDR3, WDR36, WDR43, WDR75, WDR77, WDR81, WNK1, XPNPEP1, XPO1, XPO5, XPO7, XPOT, XRCC5, XRCC6, XRN2, YARS1, YARS2, YBX1, YBX3, YES1, YKT6, YLPM1, YME1L1, YTHDF2, YWHAB, YWHAE, YWHAG, YWHAH, YWHAQ, YWHAZ, ZC3H11A, ZC3H13, ZC3H15, ZC3H4, ZC3HAV1, ZFR, ZMPSTE24, ZNF326, ZNF638, ZPR1, ZYX
Column: 41598_2024_84493_MOESM25_ESM.xlsx-Molecules-Symbol

Paper: PMC11785952 (part 3 of 4)
